Paper: PMC3148492
Source: Rummagene, which extracts columns of genes from supplementary tables. Genes are given as human symbols even where the study used another organism, and not in the table's order.

Column: v1.xml-Table_2-Symbol
Genes (37): BCL3, SOCS2, GCH1, INSIG1, SOCS3, CHSY1, TGIF1, GADD45A, MYC, MAFF, LDLR, CXCL2, EMP1, THBD, PPP1R3C, CEBPD, SLC2A3, IL6, SPIDR, CCNL1, ADAMTS9, CXCL1, GADD45B, NFIL3, MAP3K8, RGS16, PIM1, APOLD1, NAMPT, PLA2G4C, CSRNP1, CXCL8, ICAM1, SIK1, JMJD1C, AKAP12, UGCG
